Paper: PMC13487194 (part 2 of 6)
Source: Rummagene, which extracts columns of genes from supplementary tables. Genes are given as human symbols even where the study used another organism, and not in the table's order.

Column: 41467_2026_75364_MOESM6_ESM.xlsx-IgMonly-RNA_assay_from_CITE-seq_dataset
Genes (758): LITAF, CHSY1, RNF213, PPIF, MYL12B, COX5A, RGS2, FA2H, TRAF4, ZNF106, NPIPB11, ATP5F1B, SRGN, PLXNC1, TXNL4A, MIDN, UBA1, CCDC47, MZT2A, RPL4, DDAH2, PGLS, OSBPL10, THEMIS2, LIME1, RNASET2, TFDP1, ISG15, COX6C, EHBP1L1, RPS15A, CXCR3, SLC2A3, PRKCD, RNF5, RILPL2, CLPTM1L, ARL6IP1, DDX21, MAP3K8, SPTBN1, DUSP8, RAB31, ACP5, TENT5C, H2BC12, POU2F2, SYK, TBC1D10A, JCHAIN, ZNF804A, FGR, MFSD12, GRN, TWF2, SAMD4B, ARHGAP24, TFEB, ATP6V0B, GPX4, NADK, CTSB, RGS19, DLGAP1, RPS6, SERPINF1, SCAMP4, DNAJC15, NBDY, IL10RA, STAT3, RGS16, SH3GLB2, CDK2AP1, NDUFB7, EEF1G, RPL14, SRM, FBXO10, CD48, CORO1B, PARP15, RRAGC, MAP4K1, MT1X, S100A6, SELENOK, MAPK8IP3, CD82, JAM3, ANK3, COPS9, PEBP1, CTPS1, BSG, LSP1, ITGB1, ATP2A3, TM9SF2, ADCY3, SLC25A6, NDST1, TNS3, MIEN1, PHPT1, OXSR1, PIM3, CDKN1A, NDUFA13, SMARCD1, SNX3, PTP4A2, TBC1D9, HADHA, AP3S1, M6PR, MZT2B, ST14, UBC, SLC7A5, TUBA4A, COMT, PRMT2IP, RPS16, DEGS2, KPNA2, DENND5B, PFN1, MCL1, EIF4A3, BLOC1S1, SSR2, LBR, TESC, BCL3, RNF139, UGCG, NDUFS5, LAMTOR5, RPL23, PPM1M, SUMO3, RAB8A, AP2S1, GPR183, SLC39A3, RPS2, VIM, PCBP3, CYRIA, VASP, EZR, SEMA4B, SPAG7, CYB5R2, NME4, RUFY3, PYHIN1, RPS3, UBE2M, CCR6, LRRK2, ATP5MF, CRACR2B, PFDN2, MIF, LY96, NUDT16L1, RPS29, MRPL28, SIGLEC10, PRKX, HADH, SYNGR2, NR4A3, ARPC2, DEAF1, CHP1, TPM3, CXXC5, SRPK2, U2AF1L4, CDKN2D, CCDC107, DOCK10, ZFP36L2, EBF1, CAT, RPS24, PGAM1, RAB5IF, MIDEAS, CHRFAM7A, ABHD14B, TP53INP2, HMGN3, NDUFB11, ARHGDIA, LIMK1, UQCR11, NICOL1, ATP6V0E1, TUFM, SEC61B, NUFIP2, PLD4, EPN1, FABP5, CBFA2T3, TMEM14A, CCDC85B, RPS18, CCDC6, PLEK, ERAP2, MCRIP2, KLHL18, TIMM17B, CD68, HSPE1, EHD3, ADI1, TALDO1, UBL5, PABPC4, METRNL, NDUFA5, RPLP1, VEGFA, PLPP3, SHMT2, TNFRSF1B, IMPDH1, CBX4, TMED3, ACADM, CMTM6, CNP, DAPK2, DDIT4, CD63, CBLB, MPST, HOOK2, DNAAF2, SYMPK, ATP5F1D, TRAPPC1, CXCR5, SIVA1, GALNTL6, OGFR, MYO9B, PGD, MDFIC, SLC25A29, CCDC124, WASF2, ECE1, GNB2, TMEM160, FXYD1, RAC2, IFNGR2, SLC35D2, ATP5MJ, PARVB, TMEM163, GPR146, VOPP1, ALDOA, CTSS, ZNF331, HMGA1, SOCS3, ARPC5L, PTP4A3, H4C3, YWHAH, TNNC2, LDAF1, ENC1, SNX15, LY9, COPE, MTFP1, HSPD1, NCOA3, TSPAN3, RPL27A, TBCB, CDC42SE2, ANKLE2, TPM4, SCX, CD1C, LILRA4, ABHD14A, NGLY1, SSBP4, BID, ACTG1, RALGPS2, ATP1B3, INPP5A, MT1F, TAS1R3, ZDHHC12, ATP5MC2, SIDT1, CRIP1, ALOX5, DNPH1, SLC5A3, ETF1, ACTB, ANKRD13A, NDUFA11, SOX7, ITPK1, MAST4, CD70, PIP5K1B, RUBCN, ST6GALNAC4, ARL4D, TNFSF12, IFNAR2, VEGFB, KLK1, CDC42EP3, UBXN6, NINJ1, ZEB2, ADAM15, MZB1, DPP7, HES1, RPL31, UCP2, MYL6, SNTA1, ANAPC11, SYTL1, PLEKHO1, SAT1, SGPP1, PTPN18, PTPN2, NDUFC2, EML4, PPP1R14B, MPEG1, CAPG, ECH1, AFDN, SAMSN1, CNIH1, NEXMIF, CTSZ, ELOF1, PPP1CA, DUSP4, USP36, NDUFB2, UBE2S, PDXP, GRHPR, ADISSP, SLC25A5, TRAPPC6A, SLC3A2, ARL4C, RPS14, RPS20, NCF4, SPI1, NR4A2, MILR1, TFEC, SNRPD2, BCL7C, BCL2L12, NEDD8, TCIRG1, NDUFS8, CASP8, FAM43A, SEMA7A, SMARCB1, QTMAN, BHLHE40, GEN1, S100A4, NR1H2, CSNK1G2, IQSEC1, GNG5, SEC11C, PRMT1, RPL36, LRP10, RPL41, DNAJC5, PDLIM1, FLNA, SMIM20, BTG2, DCXR, GZF1, FCGRT, RPL3, NBPF10, TKT, VTI1B, ERGIC3, CD58, GAPDH, CIB1, SNX8, ICAM1, ADSL, ABCA7, PTPN12, FTH1, ENO1, CASP10, CARD11, H2AC25, CTSC, RAB20, LY6E, HLA-C, HSD17B10, VDAC1, SUPT4H1, SOD1, IDI1, EVI5, PPP1R14A, SH3GL1, DYNC1H1, DUSP2, ACO2, SELENOO, RPS28, TBX21, HIGD2A, ARHGAP17, ANXA2, RBM47, ALKBH7, RPN2, ZBTB32, MEA1, TNFSF9, CSGALNACT1, EEF2, CRIP2, NAAA, RUSC1, TCEA1, SMIM14, NR4A1, EEF1B2, H3-3A, EIF3F, PTRHD1, ARL8A, UBR7, ATP5MC3, MYT1, CFL1, COTL1, MARCKS, GPR65, MRPS2, SNN, G3BP2, MT2A, GPM6A, NDUFB5, HLA-A, FCRL2, SNRPC, CCT6A, OGDH, IFITM2, RABGEF1, DDOST, PWWP2B, MAP1LC3A, CDIP1, SLC1A5, MOB3A, RANBP2, PSMC5, NRROS, ADAP2, RPLP2, GNAI2, TTC19, STAC3, NFATC2, SOX5, LDLRAP1, ERP29, PLAAT4, BACE2, BIN1, EIF3I, G6PD, B4GALT1, MPG, PLAC8, PIKFYVE, SNU13, SPG21, MRPS34, PKM, GTF3C6, GPT2, COX8A, HMOX1, C1QBP, ZNF511, HERPUD1, PPFIBP2, SRA1, MDH2, DGKG, PHB1, METRN, ODC1, RHOBTB3, MEF2D, CCNQ, IGFLR1, TOR3A, SH3BP1, COL9A3, TPI1, S100A11, BRK1, ARHGAP25, PAIP1, GNB5, ST6GALNAC6, BCL2L11, DCTN3, CYC1, CD1D, TNFRSF13B, SLC37A2, RAB11FIP1, EPHB6, TIGAR, ZBTB7A, CHMP2A, ITGB7, PRDX2, CKS2, BORCS5, TUBB4B, MKNK2, RPL7A, COX14, PSAP, PPIA, PTPN6, SELENOW, MNDA, BTN3A1, UPF2, ALPL, PTPRJ, RO60, DUSP22, IFI30, RUNX3, RHOF, AHNAK, TOMM7, SIGLEC6, TMA7, TUBB6, ATP6V1F, SLC25A23, DOK3, HLA-B, CORO7, CD24, RPL36A, PSMD8, RAB3A, PTMA, RPS12, SERTAD3, SPIB, ST3GAL5, EFHD2, CHCHD10, YWHAZ, RPL23A, H1-4, RHOG, RPS4X, WNK1, RCOR1, B2M, CHRNA1, RELA, EMILIN2, SELENOS, FCRLA, CDV3, CASP9, LDHB, H3-3B, BAK1, CIAO2A, LDLRAD4, FGL2, KRAS, ECI1, CYB5R3, PSENEN, MCM5, PCK2, AURKAIP1, EMP3, MAN2B1, ATP5F1A, ANKRD33B, ALOX5AP, ECHDC2, ZDHHC21, TCEA2, ATXN1, ARPC1B, POLR2L, CERS2, RPS21, ADAP1, UTS2B, PPP4C, PPP1CC, UCKL1, YRDC, NAPSA, RASSF2, FBXW7, GRWD1, FYTTD1, CUTA, CCDC24, SPATA2L, SLBP, NAMPT, HCK, ATOX1, VCP, EIF3K, RIN3, ARPC5, YIF1A, H3C4, SS18L2, RPL11, HSPA1B, RIC3, DUS2, ARPP19, PMPCA, LGALS1, DYNLT1, MRPL41, SUMO2, NAA38, ITM2C, SLC25A3, TOP1MT, ADGRE5, TUBB2A, GSPT1, CLIC1, WDFY4, CRYBG1, NLRC5, TXN, IFITM3, CKAP4, PA2G4, NME2, STUB1, MYC, RHEX, PI4K2A, TGIF1, H2AC17, JUNB, SEL1L3, SEPTIN6, ERLEC1, EEF1A1, CD27, AP3M1, NXPH4, CLECL1, PRDX1, PTPN1, ARID3A, TYMP, PSMB3, RGS10, NCOA7, GTPBP1, ISCA1, SH2B3, ATP6V0C, ALYREF, CPNE5, SNED1, PLP2, CTSH, H2AZ2, BCL2A1, SPTAN1, SIPA1L3, CREM, ANXA4, RPS8, PDCL3, NBPF14, ETV6, CCDC50, ACAP3, IL7, CNFN, CAPNS1, TOMM5, CLMN, PSMB9, PPP1R2C, ZFP36, CALM1, PRELID1, FCGR2B, SYTL3, CCT5, TCTN3, KIAA2013, EIF4A1, GUK1, SLC25A33, ATP5F1E, LTBP4, B3GALT6

Column: 41467_2026_75364_MOESM6_ESM.xlsx-DN1-RNA_assay_from_CITE-seq_dataset
Genes (357): ANK3, RASSF1, VCPKMT, PNRC1, RRP36, COX17, GRAMD1C, MIS18BP1, CD81, ZNF671, HLA-DRB5, TEX9, BLK, KYNU, YWHAH, SLC7A1, CALM2, GCSAM, SLCO5A1, EXOSC8, FTL, ITM2B, CNBP, MARCKSL1, HAX1, BCDIN3D, ARLN, PCBP1, RHOB, SPCS2, PPP1R14A, SPINK2, ISCU, KDF1, TRIP11, TES, S100A4, ANKH, BASP1, FCER2, XRCC5, RALB, SYNGR2, LYPLAL1, C16orf54, ZNF24, PRR13, PRDX6, DCK, KLF2, SELL, PIP4K2A, CAST, LSR, LCP2, HLA-DMA, SNX6, ADAM28, EEA1, RNGTT, ETV7, ATP5IF1, CCNDBP1, IL5RA, LTC4S, NFIL3, PM20D2, IKZF1, CREB5, ATP5PF, MFGE8, CLIP4, ALOX5AP, MOXD1, PLEKHH2, SKP1, SP110, ABCC4, MYL12A, CPNE3, CBR3, PARM1, TSC22D3, MPZL3, TMEM154, RICTOR, TRADD, CPNE5, SYT17, LMO2, TAGLN2, MEF2C, LSP1, HIPK2, TCTN2, SGK1, CSTB, SMAP2, SUN2, EAF2, MDH1, PPIG, ARID5B, AKAP19, AUP1, TRA2A, LHPP, SELENOM, DNAJC19, BRIP1, HMGN1, NFKBIA, DDAH2, POU2AF1, TOB2, PSMB9, ARL2BP, OSBPL1A, HSPB1, LCN10, NDUFB9, TMEM238, LAT2, TBXAS1, CD37, RIC3, PDCD7, EVI2B, CD99, C1orf162, SEL1L3, ADK, TRAK2, UCHL1, TGFB2, CFL2, PPP3CC, CD24, STAG3, FAAH2, GSX2, PALM2AKAP2, GSTP1, FGF9, KLF7, GNG5, NTNG1, FHL1, VPREB3, CAPN7, SCIMP, HSPA8, FLI1, PTP4A2, ATM, PTPN6, ARPC5L, GADD45GIP1, CD80, IL2RA, TAL2, DAPP1, ACD, B2M, TIMMDC1, ANXA5, SYNE2, PI16, C5orf15, FAM117A, FGD6, DENND4A, RNASEK, ZNF821, PITPNC1, ARMH3, EIF4A2, HLA-F, EPS15, RGL3, ANXA6, FNBP1, USP53, ARF6, PARVG, KCNIP2, SPINT2, CORO7, HLA-E, NEK6, PLAG1, BST2, ZFAND6, UBE2J1, HVCN1, HNRNPDL, NIN, BMP2K, CDC14A, MICU2, NLK, WASHC3, MX1, TIFA, HLA-DPB1, SMNDC1, RHOC, AP1S2, BEX3, COX6A1, BIN2, ATRAID, SEPTIN1, NMRK1, JAK1, RAB11A, GSTK1, TMC6, CLIC1, HSBP1L1, SINHCAF, MS4A1, ATF7IP, S100A6, ZBTB38, RPS19BP1, SERPINE2, SAP18, ANXA2, PELI1, TCF7L1, ABHD5, CD40, ARPC4, UVRAG, HLA-DRA, DNAJC5B, ODAD3, RHOA, ECHDC1, LAPTM5, C19orf81, BCL7A, IRAG2, PSIP1, HLA-DOA, EVA1C, CD82, MGAT4A, OAZ1, HOPX, CEBPB, KLF6, PPP1R12A, JUP, NIBAN1, ARL14EP, RABIF, HLX, GAPT, RHBDF2, IGF2BP3, PEA15, SLAMF6, JAGN1, NMI, TOX, CHCHD7, MYO1G, SOD1, TMSB10, SCARB1, CAPZB, CD74, TXNIP, MAL, ARL6IP5, EIF2S2, SCPEP1, MYADM, MBD4, RAP1A, CHCHD10, SLC1A2, HLA-DPA1, S100A10, EMP3, POLK, TRAPPC5, HLA-C, TCF7, MTDH, SGPP2, CAPG, TAF7, PKM, VAMP8, HLA-DMB, KCNH8, SH3BGRL3, RCAN3, HLA-A, DDIT3, RAP1B, METTL8, SYPL1, NAP1L1, EPRS1, BBC3, SH3YL1, LYPD6B, SMIM26, ELOA, CD53, AIM2, SELENOW, PPDPF, TMEM126A, TCEAL4, RAC2, IL13RA1, PLP2, UBE2N, JCHAIN, COCH, HLA-DQB1, PEBP4, RIPOR2, SMAGP, DHRS7, CNR2, RBX1, PTGES3, LTB, VIM, TSHZ2, PFN1, CHKB, QRSL1, FLNB, SERPINB6, IL2RG, INKA1, CREBZF, TP63, HLA-DRB1, PIK3R5, MTRFR, NDUFA12, GCHFR, BTNL9, YWHAB, SLC25A42, TUBB, PDE4D, CDK13, TNIK

Column: 41467_2026_75364_MOESM7_ESM.xlsx-T1-Unnamed_8
Genes (2251): PIGK, CPQ, DISC1, CACNB4, RAPH1, P2RY8, MYO16, TEX44, ARPP21, TNK2, FAM163B, SYNDIG1, DCAF12, ANKS4B, TMEM38B, RECK, SMIM10, TSPAN9, FOXN3, N4BP3, NIBAN1, EPCIP, TTC7A, MAN1A1, RMC1, TNFRSF13B, WDR45, PLSCR2, TIMM21, PTPRR, GPR15LG, SH2D4B, SLC29A3, PDE4B, MISP3, LBR, BEND6, BCAT1, ALLC, GLYATL1, ADAMTSL2, DEPTOR, CCNE1, CLEC1B, SP4, PPP2R5C, MGLL, TCEA2, TRIM58, ST3GAL6, CDC42EP3, RFX2, CD276, EVI5, KCNK17, GRIN3B, COL4A2, CIMIP1, FBN1, USP13, MAML2, NINJ1, USP25, OGT, OTUD1, MYOM3, TRAPPC9, EGLN3, ATG5, TMT1B, FLACC1, FAM107B, EYA2, LGI1, SYNJ2, SLC10A2, BRSK2, FCN2, TP53TG5, CDKL1, CFAP46, CATIP, GTF2A1, IQGAP2, GRIN2D, CACNA1S, CXCR4, ABTB3, ANKRD44, TRIM14, BCL11B, MLKL, B4GALT6, MIER3, GK5, MYO9A, HRK, BAIAP2L1, XRN2, UBAC2, MED27, BFSP1, C4orf36, MGAT3, TRIP13, WNT9B, CCN4, SDHB, RNF144B, MAP2K3, MGAT4A, PBK, EGF, AMN1, INPPL1, NR5A2, DDX18, OAF, PGM5, RGS8, RASSF6, KLF10, POLR3H, PLG, UCK2, CPEB3, CDKN2C, TXNDC11, TP73, AMBP, AOX1, FMNL2, TLR7, ADPRHL1, FPR1, MDGA1, LARGE1, GHRHR, FBXO15, SASH1, MAD1L1, CXCL13, NFIX, INTS7, FAM209B, ARX, IFNE, PAM, FBXW7, GPRC5C, COBL, RAMP3, A2M, TMEM121, CASP9, RAD54L2, GTF2F2, SMCHD1, CD22, MRC1, TNFSF11, PCDH8, KCNH6, BMPR1A, ELOVL6, MYL12B, VAT1L, SLC1A3, TMEM132B, CUL4B, SNX29, GNA15, PIK3R3, BCOR, PDGFD, STX7, JADE2, REST, TMEM232, RAB28, MREG, ZNRF4, NLK, CEP68, DLGAP2, MICALL2, DMPK, VPREB1, CLEC4C, FXYD2, SLC7A6, ZNF367, APLP2, AHDC1, GPT2, NUP210, GALNT7, TTC39C, BTG2, SMIM23, LIMS2, DIPK2A, ZMIZ1, CUBN, AMZ1, PPIL1, XDH, HOMER2, SLC2A12, STAG1, CHRDL1, KCNAB1, C15orf62, PIK3CD, REEP1, STS, SUN5, DISP3, CRADD, SYT16, LDAH, IFT80, CDHR1, IPO11, DOCK10, TENT4B, REG3G, NTNG1, USP6, SARDH, ZNF106, IQCE, ITM2C, SCN7A, RANBP10, SLC37A1, MPP1, SNX25, CDK12, ADGRG1, DAB2IP, OPN3, EVL, AUP1, CHAF1B, SAMD13, NTF3, TSPEAR, RHPN1, ASCL5, TTLL10, MRPL40, TSKU, LGR5, LCOR, DMD, DAPK2, RBM20, DYNC1I2, ZFAT, UNC5CL, SLC38A1, SLC71A2, ITCH, KLRB1, STK3, FBXL17, MBD2, PRKCG, SETBP1, HCRTR1, COLEC12, PXK, PI4KA, CDK11A, MAP1LC3C, HIVEP3, MAPK8IP3, POMP, TIPE1, DIO3, LMAN1L, COX10, GAPVD1, TBCD, SPEF2, HSD17B6, B4GAT1, ERC1, ARHGAP44, TAC3, VGLL4, CEP170, ABCA1, PRDM15, ACE, GGTLC1, GRK7, RAG2, CAPN14, CELF2, OLIG1, BLM, CLNK, PDE11A, HMCES, MYO7B, PALLD, NDUFS2, FAM117A, CALCB, EPB41, BEND3, SLC5A10, IL22RA2, ZEB2, MYBPH, STC1, ALCAM, ATP13A3, NSMAF, DYM, LGALS8, PIK3R5, SDHAF3, EPS8L2, CFAP20, OSBPL11, PRR18, TMCC3, RPAP2, PIAS4, SPIDR, EEIG1, PLCL2, CCDC146, TOM1, LCN15, SIGLECL1, MECR, SWI5, CHST3, ARHGAP23, MPZL3, VLDLR, MACROD2, RNGTT, KIAA1958, FAM161A, ZC3H3, TMCC1, SPRY4, TM7SF3, UBE2E2, IKZF2, LRRC74A, FANCG, FURIN, PIK3R1, PGM1, STK10, ZNF423, RBMS2, ITIH5, TIGIT, OGDH, GSAP, ITGAM, XPNPEP1, MBOAT7, C9orf152, WBP1L, UQCC2, TMEM179, TRIM2, TMEM135, SMAD2, GPBP1, CLN3, CALM2, SCMH1, ARHGAP12, VDR, AFG2A, TMED3, MTMR6, KDM5B, CSRNP1, ACYP2, MAN1C1, RASAL2, PELI2, NLN, SYT13, ARHGAP15, VAPA, SLC36A1, PTPRD, TTC13, PKD1L1, FHIT, STPG4, MALT1, EBF1, FOXN4, MME, NABP1, PLCG2, ACACA, CFAP99, ANK2, RALGAPA2, BRF1, PCNX2, COL23A1, SPCS3, TIAM2, CDC40, PXN, PRMT7, COL27A1, RIPOR2, CD28, SIRPA, EIPR1, BPHL, KCNK15, ADAM9, CCDC187, INPP5A, BCR, SCN2B, ITGB3BP, PPP2R3B, COL24A1, SLC12A7, KCNAB2, NLRC5, IGFN1, METTL6, PHACTR1, OAT, CDK13, CEP250, PAPOLA, IVD, ENOSF1, PDE9A, CEACAM3, ZNF141, ANKRD29, MICAL2, FGD2, STIM2, CCL26, ZZEF1, SIRPD, IGLL5, CT45A1, GRB10, COL1A2, ARHGAP27, RNLS, RAD21L1, ADIPOR2, CWC15, KLRG1, CCNY, ZNF280B, KRAS, CD247, UPB1, IQSEC1, WASF2, PWWP2B, LRRC41, CILK1, TIAM1, CSRP1, HS3ST3B1, GDPD1, CHIT1, TSNAX, NIPBL, ACSS2, ATP2B2, FLI1, PRKCE, SLC25A53, LIMK1, PIGP, PREX1, RHBG, SRRD, UBE2D3, ME3, ERGIC1, KCNK12, RNF8, LCMT1, ZNF609, NAV1, TG, TINAGL1, TRIP11, XCR1, CORO2B, GCLC, DHX35, ETV6, MID1IP1, C1orf21, TM6SF1, ARHGAP26, ALDH18A1, P3H1, SKAP1, DEFA6, CCR5, RNF217, NDRG4, ZNF862, WWC3, ATF2, MYBL2, SUGCT, ASAP2, TNFRSF8, CHLSN, CLEC4D, CCDC190, KIF24, GRHPR, FCSK, VAV3, APOBEC1, ANKRD33B, DERA, IFITM10, ASIP, SEMA3C, HDLBP, KMT2C, C10orf71, TULP2, UBOX5, PRKCZ, KIAA0513, B3GALNT1, PDAP1, ANKS6, SAG, UNC5A, TYMS, SNX13, ELF5, PPM1B, PCDH9, LY86, MAP2K6, NR4A3, THBS2, ARL4C, CHD7, TANK, OR10AD1, MYO7A, ZC3HC1, PSD4, FOXP1, TNFRSF21, ZCCHC24, LYSMD4, RAB2A, MEGF11, OR7A5, RAD51B, OXGR1, SRP54, CTIF, CALML6, FADS2, THSD7A, LHFPL2, ANKRD55, OTUD7A, COL25A1, APC, RYR3, POU2F1, ZCCHC14, AZIN1, OR2AG2, MAU2, PARD3, SEC24B, DPYD, WT1, HGF, STARD3NL, ARHGEF40, P2RY2, PMEPA1, ZNF24, TMEM63A, TMEM131, NAP1L3, ZCCHC17, SLC39A14, BIK, C3orf52, PIPOX, DYNC2I1, SNTA1, EPHA4, SLC9A9, ADAMTS20, RNF4, SLC6A11, SLC22A11, RGS2, MORC1, PIM1, IRAK2, SYNGR1, NEUROD2, ARID1B, PRKN, DMGDH, C19orf81, ETS2, GGTLC2, SNX9, CCN5, PLP1, SMG7, SLC8A1, CCNB2, ATP10A, CLEC16A, ESRRB, PROS1, EPN2, CUX1, CUX2, MFHAS1, ALDH3B2, TGM5, EFR3A, MCM10, BORCS8-MEF2B, MBOAT2, CLUL1, CAPZB, ISG20, TUBB6, FBXL13, HHLA2, PFKFB3, CAMTA1, SRPX, CFAP53, MATR3, B4GALT2, TESK2, CADM1, MAPKBP1, ZNF827, C1QTNF7, TIMP2, ZNF341, SUSD2, ISM1, NCAPG, PDIA3, ELN, TERF2, NPPC, ALDH1B1, IFI16, SCARA5, HHAT, SH2D1B, SCARB1, PCDH10, ITPRID2, RELT, NT5C2, ZNF266, TNFRSF18, CCBE1, PSD3, NELL1, PRRC2A, ATXN7L1, ZXDA, EGFR, PPP1R14A, PDE8A, MEPE, HS3ST1, ADGRG6, FRMD3, MYH15, SESN2, KATNBL1, CA8, HMX2, HTR7, UNC13C, COQ7, WDR48, AMPD3, NTN3, CPED1, PDZRN3, ADK, NAV2, PITPNM2, PLXDC1, CTPS1, DNAJC12, XYLT1, CREB3L1, SWT1, FZR1, RAPGEF1, INPP4A, CDH1, LEMD3, CAND1, ALDOA, PCSK6, NUP160, NEO1, PHF10, LEF1, ATP8B1, ENTHD1, SPTBN1, CLASRP, KCNQ5, NDUFA10, LMO2, PAG1, ARHGAP42, LAMP3, MTRES1, PAK5, TSPAN18, CENPM, TBPL2, TMEM229B, GPR19, KLHL3, HSD17B12, ZFYVE28, MSANTD3, SULT2A1, TPO, ZMYND11, CD226, TRPV3, UFL1, KRT83, DOCK5, MTMR1, MTSS1, PHTF2, CATSPER3, IRF2BPL, KIF2A, RAI1, TRIM29, SPP1, SYTL3, CD53, SH3RF3, TTC23, SPMIP10, MEF2C, RAB11FIP3, PHF20L1, CHD6, PAGE4, CYB561A3, DLG5, RSPH14, PTDSS1, CCDC112, PTPRG, GNAZ, MAL, CCND2, SLIT3, STIM1, MAT2B, MAGED1, FBLN7, FANCC, APIP, TMPRSS15, DSG2, LPP, EHBP1, KRTAP5-11, WEE1, SLC7A11, TARS1, MYOM1, LEKR1, ALPI, CCSER1, ST3GAL1, SLC41A2, CYP4F12, XXYLT1, KIF11, CCL2, ANKRD46, RNF111, ARHGEF2, RIN2, RRAGD, STON2, WASF1, EMP2, CD9, CPLX2, AGPAT2, NEURL1B, MSI2, IBTK, NKX6-1, EIF4G3, SMAD6, ADCY9, ADORA1, ZNF488, TWIST1, LMLN, PKM, SV2C, KRT13, PPP1CC, RGL1, PSMA1, IL16, HS6ST2, SH3KBP1, TLR10, CPVL, AEBP2, TTF2, MYO3A, HECTD1, SPOCD1, CEP295, TRIB1, TRAFD1, MPRIP, KIF16B, AP3S2, TOX, SPRY2, PIK3CG, SGK3, RAMP1, PDCD1, KIAA1217, DNAH2, CAMK4, CPEB4, EFNB1, WDR62, YIPF1, MKLN1, INSR, ANP32B, PPP5C, OPRK1, ID2, ARRDC4, KRT80, XIRP2, PLCB1, RTCA, DEPDC7, SLC35A1, AOC1, GGT5, CCDC88B, KLC1, CTDSPL, SPAG9, RSPO4, PHLPP1, KCNS3, ADARB2, GIPR, DIS3L2, MKKS, ZNF81, CBX8, NEK6, SPMIP2, WNK2, PDE4D, OSBPL3, NCF1, ECHDC2, PLEKHG1, F13A1, PRKCH, SHANK3, SUGP2, ANKRD11, IPO9, HDAC4, DIPK1B, GLYAT, UBIAD1, SLIT1, LETM1, GLI3, CLDN10, POU2AF1, FOS, HACD4, OR8B3, NRG1, LRRC37B, CLN8, PLAU, EDN1, PDGFRL, MAP3K14, SLC22A5, FBP2, CCDC85C, PTCH1, CISH, VEGFC, MCTP2, SERTAD4, MNS1, RHBDD1, SEMA3A, NF2, RAB18, LPCAT2, CBFA2T2, MEF2A, WNT7B, ZDHHC2, REPS1, NELFCD, RBM38, NFYC, NPL, ATP6AP2, ARHGAP25, UBE2L5, IGFBPL1, MCTP1, DCLK2, TOX2, SLC39A11, NOA1, SMURF1, KDM3A, GADD45A, TBC1D5, SPINK4, KALRN, TMEM245, AP5M1, ZNF462, RASGRP1, ZNF107, KAZN, MS4A13, IPCEF1, SSH2, ANTXRL, GZF1, LIMCH1, SBF1, CLCN5, MICB, ZFP2, PAIP2B, STK32B, SERINC1, SOD2, DNM1, AUH, IZUMO1, SLC38A6, RGS9, HNRNPA3, DAAM1, RD3, ALG1L2, CHD1, ATP10B, IFNA13, FOXE3, INTS13, ARMCX4, CLRN3, MAN2B1, IL1A, CDC42BPB, ALDH1A1, FASTKD4, AKAP3, STX8, SERPINE3, PUM3, CDK14, ENPP4, PNPLA7, MED12L, GRIK1, RTP5, MYO15A, CEMIP, MYRFL, KCNN2, H2AC1, CFAP61, RAB3GAP2, PIR, SESTD1, CHN2, BICD1, TMTC4, LOXL1, PTPN1, TPST2, BHLHE41, SACS, ISLR2, C2orf69, TPPP, GTSF1L, FAM120A, IGFBP2, LIFR, CASD1, COL11A2, KIN, IRS2, XCL1, MCF2L2, HIPK2, MAPT, DLK1, AGBL1, POLR2F, CITED1, CCDC12, CCDC88A, GPR55, CACNA2D4, LNX2, SLC9A1, OR2W3, UBAP1, IGF1R, GRSF1, MILR1, TRIM9, AMPH, KLK15, IGFBP3, FCN3, LDLRAD4, MED26, CCNA1, SLC9D1, IGF2R, VPS18, MTCL1, ZNF503, CGNL1, MAP2K5, UBE2W, DST, MNAT1, BICRA, CMTM2, KANK2, SIAH3, RXFP2, GPRC5B, TMEM130, MGST2, RDH11, SCHIP1, PAFAH2, SYNE3, SRPK2, CRTC3, AMOTL1, CD86, SHANK1, CPA6, PPP2CB, BCL2L11, CIT, MAPKAP1, BCO1, RRM2, MKX, MYO3B, PLCB4, NR2C2, TBC1D19, RRBP1, MACROD1, RAB11A, TMEM63C, S100A6, KAT6B, CFAP73, CLASP1, GADL1, FNIP2, EXOSC7, NHSL2, GNAS, GOLGB1, ZNF746, FBXW10B, DCANP1, ADAM23, BCAS1, ARHGAP31, CLEC3A, ARAP2, CAMK1G, MBNL1, FBLN2, FBXO45, MAPK1, PLAGL1, TGM6, WDR37, ZNF831, MAP3K5, GLO1, LRRC20, SPMIP3, SPATA6, PLEKHA3, USP44, MIGA1, MCCC1, CUEDC1, ST8SIA4, CIMIP2C, DENND1B, RASGRF2, NUP214, CBX4, IL2RB, RAB7A, APBB2, IRAG2, PHYHIPL, ESYT2, SIL1, SETD7, HDAC8, CYTIP, PDGFRB, CCDC13, ZC3H4, NECTIN1, EPDR1, FOXB2, KCNV2, KDM2A, TLE1, ASB13, KIF1C, XRCC1, NME4, FER1L6, TMEM9, KSR2, ENPP7, RAPGEF5, HSPG2, RNF150, SUSD6, EBPL, WNT3, ADTRP, STAC3, SMPD3, LRTM3, BHLHE40, IL18RAP, DTNBP1, SYNM, P2RX1, SPESP1, HS6ST1, LRCH1, TOP1MT, TCAF1, SRRM3, DEFB131A, TNNT2, MTA3, MYL4, RFTN1, FBRSL1, C2CD2, USP3, SGK1, AP1AR, TCF7L2, PRC1, CAB39, PPP1R15A, SEC14L3, STK33, GSDME, TNS3, ZNF675, GCM1, CCDC192, RHBDD2, ARHGEF25, LRRC74B, ARMC9, CCR3, FARS2, KCNQ1, KIF4A, SLCO3A1, GUCY1B1, CYFIP2, PDCD10, WDR7, NXPE3, PTCRA, DNER, HJV, TRH, TRANK1, RPL3, RNF152, CD96, NUB1, FAM110C, TSSK4, AHI1, FRYL, ZNF322, RAB27B, CDYL2, LRP8, SND1, ITGA9, CFAP251, TRMU, ALPP, NEDD1, SLC43A1, N4BP2, ADORA2A, RBMS3, IL12B, MACF1, FAM124B, SETD4, RPP30, FNBP1L, NADK, E2F8, ZHX2, TRMT6, BTBD6, SLC2A14, COX8C, ANKS1A, DLAT, OCA2, CHRNG, KATNA1, JMJD1C, EED, OVOL2, CDON, AMBRA1, SUB1, GGT6, BCAR3, NATD1, ATP11A, TFDP2, CKS2, KIAA1755, USP46, DYNLT5, OAS3, TSPAN14, URB2, PIEZO2, PTPRC, ETF1, HSH2D, SLC25A24, PACSIN2, TAOK1, USP7, FAM81A, PLAC8, ORC6, UBE2G2, SEMA5B, LRBA, PTTG1IP, XRCC5, SCAMP5, NCOA3, ITGB1, SLC10A7, DCAF17, C7orf57, ERC2, PRKCA, GNAQ, ARK2N, ZNRF1, ANAPC1, MAPK13, CFAP299, PLA2G15, CYP46A1, CDK6, CDC23, CCM2, MAGOH, HDDC2, VIPR2, MYO1C, PRPSAP2, SYN3, BBS9, ST8SIA5, SENP5, HECW2, CCDC126, SLC44A5, RPS10-NUDT3, PDLIM1, LITAF, VPS13C, NCF2, TMPRSS3, CCDC177, SARAF, CCSER2, RGS16, VCL, GP9, NFATC2, FOXK2, LENG9, EFCAB6, UPK3A, SATB2, TRMT9B, PGBD4, HDAC9, TLN1, SLC16A2, PCBP2, CRTAM, TDP2, EIF3G, CAMP, AKIRIN1, TNFSF8, IFNA14, DAAM2, TMEM52B, GALNT16, ZNRF2, MLEC, TSC22D1, NRP1, GCAT, PRAG1, GCNT1, PPP1R3A, FBXO25, LPXN, RARA, SMARCA4, THY1, PIK3R6, RAPGEF4, ARMH3, COPG2, DHX29, JPH3, DMXL1, ABCB5, BBX, ACTR3C, LRIG1, TRIP4, RASSF2, TMEM236, IGF2BP3, ASCC3, WWC2, HBS1L, ZCCHC2, CFAP57, IL12RB2, ODF1, CDC25A, SMG6, SERPIND1, RERGL, RGSL1, ATP8A1, MRAS, ARL5C, MAMLD1, MAP7D1, LMTK2, SYNDIG1L, DICER1, CCNJL, GRID1, HIBADH, C1orf226, SIRPB2, GPRIN3, UMODL1, RANBP3, NR1H4, MTMR12, FOXO6, PMAIP1, HORMAD2, MAN2B2, TRIM44, JAKMIP2, TET3, MINDY4, HHIP, SLX4IP, AMPD2, NASP, AUTS2, MOV10L1, SH2D4A, RFC3, TTC7B, MESD, FGF19, CLPB, HS3ST3A1, LCLAT1, GPD1L, DNTT, UBR2, TRIT1, ST14, RUSC2, LIN52, DDX46, TAS1R1, TNFSF15, DYNC1H1, SAMD12, EEPD1, DLX3, PPM1L, NOLC1, METTL24, SLC16A9, CRIM1, DOHH, BCL10, TMEM174, MS4A1, N4BP1, CLINT1, TTC6, FFAR2, AIPL1, DRC7, NSFL1C, SLC17A4, SHOC1, GRAMD1B, DIAPH3, PIWIL3, SHISAL1, TTLL6, GZMB, IQCK, RIN3, XKR6, PHLDA3, LILRA1, EFCC1, SERINC2, CANT1, ZNF362, SLC4A10, DPH5, ANK1, TRIM72, PDSS1, IL2RA, RIMKLB, NPTX1, SCEL, PMCH, GSS, ADGB, TCEA1, BIN1, UBTD1, MZB1, FNDC3A, GEMIN7, FECH, TULP4, STRA8, KDM4B, SNX30, NEGR1, UBE2O, FABP5, ASAH2, IL10RB, DMRT3, MPEG1, SEMA3D, ROR1, CSRNP3, ABCB11, RPS6KA1, CALR3, SAMD4B, PLCH1, NPTX2, CXCL8, AP1S3, LBH, HLX, BLOC1S6, FAT2, APP, KPTN, COX19, PLXNC1, GNA14, FAM168A, SPTBN4, TIFAB, INPP5F, SPMIP7, SAA4, ZBTB7C, TBX1, SMKR1, MSL3, SMIM3, OR9K2, TMEM41B, ETV7, INO80C, DAB2, AGR2, TMEM222, TANC2, ADGRD1, DNAJB12, NOD1, ARHGDIB, FBLN1, ESX1, LARP1, HDAC11, CHD9, CTBP2, PDXDC1, CC2D2A, GPATCH2, ZFHX3, STRIP2, S100A9, PYGB, AMN, TANC1, RASA2, CDK19, EMP1, IL37, ABLIM2, ELAVL4, RAP1GAP2, CPNE4, SEC62, NAA15, CYP7B1, RUNX1, KCNMA1, FRY, NMD3, KLRD1, IRGQ, LGMN, C10orf143, CRYAA, PIK3CB, NFIA, JARID2, MAP4K1, FAM174A, TGFBR3, CCDC24, CXCR5, SMAD1, PCLO, DNAJB13, GABPA, PLEKHG3, ERI1, KLHL5, KCNJ12, SLC14A2, FGD4, BAHCC1, ANXA4, STUM, MEX3C, RAG1, CHERP, PICK1, PDCD1LG2, FAT3, FRK, PTPN2, JAG1, KMT5A, WDR86, NRP2, SEMA6A, IFNAR1, ZMAT5, KMT2E, TEX14, FASTKD1, COQ8A, PPCDC, RASL11B, SLC22A13, CMTM8, DUSP15, OPTN, SH3RF1, ACTRT2, CSGALNACT1, PALM, TNR, TBC1D22B, SCGB2B2, HPCAL1, MELK, NYAP1, PATZ1, SIRPG, LDB3, TMC3, CIC, TCF12, TAF15, MIPEP, CHRNB2, ICA1, ARID2, NRGN, LRPAP1, CDH17, MAGEF1, COL14A1, DLGAP4, NUDT7, CKAP2L, ZNF484, DGKD, CPAMD8, TUBB3, RAB17, STK38, CYRIA, TMEM37, GSPT2, LMBR1, KNL1, PRELID3A, NKX2-3, GADD45B, GPER1, EPB41L1, ATXN2, AIFM3, STEAP1B, RFX8, OR5AN1, IFTAP, ATG4D, ROCK2, TCF4, JDP2, SBF2, RPS6KA5, RNF215, COPS4, ATOH8, MYT1, MEF2D, RNFT2, SEC61B, HAUS2, STAM2, HMX3, MYBL1, KIAA1614, ABI1, RUBCNL, ZNF786, MAML3, KLHL6, CAMK1D, FYB1, MYH13, ANKRD30B, SCFD2, TIPRL, GALNT2, MTCL2, MSANTD1, ZFYVE26, SH3PXD2A, LAMP2, POLR1A, PIWIL4, RUNX3, SLC41A3, AOPEP, FCRL2, ADARB1, UNC13B, MOB3B, NUDT3, LHFPL6, FGD1, SGO2, CD99, CNR2, ABHD12, LMF1, CELSR1, RBPJ, TRERF1, SIRAL1, KCNK9, KNCN, TBXAS1, RASIP1, LFNG, HMGXB3, ZNF337, CARS1, APBA1, PLEKHA6, CORO1C, PALM2AKAP2, SESN3, PTPRE, HUS1, IHO1, LAPTM5, C12orf75, GLYATL2, SNX15, ADAM17, PIK3AP1, RLN2, ABCG1, ERAP2, EN1, PGM2, ARHGEF4, VASH2, GHR, PAXBP1, VWF, SDHC, RAD51, RFK, OSR2, FBXL5, EXOC5, PDIA5, CAP1, GRK5, PLEK2, FBP1, STYXL1, HIP1, FMN1, MRPS27, TENM3, ITPR3, ZNF280D, CLIC5, PSTPIP2, FAM169A, DACH1, C16orf78, SLC35D4, RPS6KA2, FCRL3, SLC37A2, MIIP, RASGEF1B, MYH6, ATP2A3, SPCS1, TRAK1, ABHD12B, TNFRSF19, PTMA, GTPBP2, STAC2, CSF2RA, DLL4, MYH9, IFNAR2, SIPA1L2, BTBD3, GNG7, HINT1, MYLK, RUNX2, ARHGAP24, NEUROG1, GRAP2, SPACA1, NFKB1, CIBAR1, PTCH2, PMVK, TBC1D1, OSM, TTC39B, CHMP7, MCM9, OVGP1, MRPL16, GPR12, DNAH3, FRMD4A, SRP68, ALMS1, NEUROD4, ARIH1, NINJ2, HS3ST2, RGMA, RGS12, TPD52, HMGA1, CD59, WIPI1, CIMIP6, CST9, AFF1, ERG, ANKEF1, GNB1L, SFMBT2, RBMS1, ABCA10, AFF3, DYNC1I1, ERCC4, BSPRY, SNCA, MISP, ZFAND3, STARD13, MYO18A, OTOP1, LRFN2, IQGAP3, PIP5K1B, SYK, ATOSA, AP1G2, TTLL11, PKIB, EVPLL, CRYBB1, TRPM8, H2AZ1, CASK, ITSN2, FEM1A, AKR1C3, CRHR2, MC5R, KLHL25, CLDN14, NPTN, GAB2, ZNF365, IL4, FAM81B, CREB5, DAPK1, RREB1, TMEM40, LNX1, NFASC, INPP4B, AEBP1, SFXN5, DMAC1, TMEM8B, CTNNBL1, GRIK2, WNT5B, SPACA9, ONECUT2, ZFC3H1, PCP4L1, RABGAP1, KIF23, ZNF680, TEF, TRAF3IP2, BAK1, ZNF804A, CD2BP2, GMDS, MRPS6, ATP5MGL, ACVR1C, MARK4, C4orf50, RGS13, SLC25A5, GYPA, INSL6, GPR150, ELFN1, DNAH17, TPM1, FOSL2, SH3BP4, DYRK3, CCDC182, USP9X, CSNK1G3, C20orf173, MTUS2, EVA1A, ELFN2, OR2AK2, PBX3, EIF2AK3, GRAMD4, SLC26A5, DNAJC24, SLC16A14, RFX3, TACR1, KCNH3, ST6GALNAC3, LRRC28, RSF1, POU2F2, TMEM260, ATP1B1, SHROOM3, SNAPC3, TMOD2, SEC14L1, ZPLD1, NOTCH3, NME9, PEX5L, KSR1, MBP, WWP2, SULF2, FGFBP1, DAP, S100A2, ZNF486, ST3GAL2, CMYA5, C2CD3, RELL1, PRELID2, SLC38A2, TMPRSS13, WFS1, KIF26A, SERINC5, CCND3, KLF12, FLVCR2, VPS13B, POU6F2, GSTM5, ARHGEF7, RMDN3, ZBTB20, GSE1, NOS1AP, JAK1, AICDA, FBXW8, JUP, FOLR1, TMEM131L, PCYT1B, VPS13D, MMD, PABPC1, MAST2, ACOX3, PARP1, GINS3, B4GALT1, PLA2G5, DNASE2B, NFATC4, ADRA1B, CCNG2, ZNF91, KLHDC4, RABIF, TMEM144, CARS2, RSAD2, ZCCHC7, FAM171A1, TECPR1, RIMS1, PRSS21, KCNJ4, ENOX1, RHOBTB1, S100A16, USP43, GALNT14, EVC, PXDC1, ZNF521, PABPC3, GRPR, RANBP3L, DCUN1D1, PRKAG2, HDAC2, PPFIBP2, AHCYL1, CIMAP1C, LIMD1, TPX2, ELMO1, CDK5RAP2, CMPK2, FNDC3B, NR2F2, CERK, ZFPM2, SCOC, KIF26B, KCNH7, MRTFA, DLG2, CTNNBIP1, MGA, ENPP6, SGIP1, GDA, TBC1D2B, UBASH3B, SELENOO, CPNE5, PEX26, RAB20, TLE6, KCNA5, SPINK1, TMEM161A, MCHR2, NREP, QDPR, C2orf92, HOXA13, ALDH3B1, FAM120B, S100A10, PADI4, GRIN2A, ZFP64, GAB3, LHPP, SAFB2, GAS7, TMEM87A, CYCS, SMARCA2, CD1D, FBXO22, LTBP2, REG1B, HLA-DMA, EPS15L1, NAALADL2, LRRC8C, PRDM11, CASP7, CCDC178, CKAP4, IGFBP5, DAPL1, SYN2, DNAJC1, DCUN1D4, ITPR2, PTPRJ, KCNIP1, CACHD1, LRRN2, CLMP, SRPRB, ZRANB3, RGS3, KCTD16, EIF2AK4, FRMD4B, ADORA3, KL, ST18, SLC8B1, REPIN1, TMCO1, GIMAP2, NLGN4Y, KCNN3, LRRK1, ARHGAP6, AK5, GNAL, CIROZ, SPC24, TTC33, RNF144A, RFX4, ATG4C, DCAF1, DPM3, MND1, TNPO3, AGPAT4, CPLX3, CTLA4, KIF3B, DLGAP1, JAML, NCK2, C5, BST1, LAMP5, CCDC191, SDSL, PALD1, BCL2L10, DIP2A, MDM4, ZIM2, LRRC25, FADS3, KANK1, ZNF212, LEP, MTA2, GPR137B, NUDT4, KCTD15, TBC1D9, RAI14, VAV2, KCNJ6, CYTH1, KLF6, SDC3, CETP, RBBP6, ZBTB47, CPT1A, RHOU, MS4A4A, DNAAF9, MYT1L, TGIF1, YLPM1, LRRFIP1, NAV3, TMEM242, AKIRIN2, INSYN2A, FSD1, RPIA, DNAAF11, PRUNE2, CABIN1, CTNS, INTS1, SRD5A1, COL9A3, SLC1A2, SH3TC1, C22orf39, KIAA2012, ZEB1, OLFML1, GPR75-ASB3
